Paper: PMC6428271
Source: Rummagene, which extracts columns of genes from supplementary tables. Genes are given as human symbols even where the study used another organism, and not in the table's order.

Column: pone.0213813.s007.xlsx-LPS_significant_GOs-ensembl; pone.0213813.s007.xlsx-LPS_significant_GOs-name
Caption: **S3 Table**  The gene oncology and PPIs of significantly regulated proteins.(XLSX)  Click here for additional data file
Genes (95): A2M, ACTC1, ACTN4, AHSG, ALDOA, ALDOC, ANXA2, ANXA6, APOA1, ATP5F1B, CACYBP, CALR, CAP1, CAPG, CAPZA1, CCT6A, CCT7, CCT8, CLIC1, CORO1A, EIF4A1, ENO1, FAH, GAPDH, GSTO1, H1-2, H1-4, H2AC6, H2BC17, HAT1, HMGA1, HMGB1, HNRNPK, HSP90AA1, HSP90B1, HSPA5, HSPA9, HSPB1, HSPD1, HSPE1, MDH2, MIF, MSN, MTPN, NACA, NUCLEOLIN, P4HB, PCBP1, PDIA6, PGAM1, PGAM4, PGD, PKM, PPIB, PRDX6, PSMD3, RBMXL3, RPL13A, RPL14, RPL23, RPL26L1, RPL27, RPL28, RPL34, RPL36, RPL4, RPL5, RPL6, RPS26, RPS28, RPS3A, S100A11, S100A4, SET, SLC25A5, SNRPD3, SNRPE, SRM, STMN1, SUB1, SYNCRIP, TAGLN2, TALDO1, TF, TKT, TMSB4X, TPI1, TUBA1B, TUBA4A, TUBB, TUBB4B, TXN, USP35, VCP, YWHAE

Column: pone.0213813.s007.xlsx-LPS_anti-IL-10_significant_GOs-ensembl; pone.0213813.s007.xlsx-LPS_anti-IL-10_significant_GOs-name
Caption: **S3 Table**  The gene oncology and PPIs of significantly regulated proteins.(XLSX)  Click here for additional data file
Genes (101): A2M, ACTB, ACTC1, ACTN4, AHCY, AHSG, ANP32B, ANXA2, ANXA6, APOA1, ATP5F1A, ATP5F1B, CALR, CAP1, CAPG, CAPZA1, CCT6A, CCT8, CFL1, CLIC1, EIF2S1, FABP5, FAH, GAPDH, GDI2, GSTO1, H1-3, H1-4, H2AZ2, H2BC17, HAT1, HMGB1, HMGN2, HNRNPA3, HNRNPF, HP1BP3, HSP90AA1, HSPA5, HSPA8, HSPA9, HSPB1, HSPD1, HSPE1, MTPN, MYH9, NUCLEOLIN, P4HB, PCBP1, PDIA6, PGAM4, PGD, PGK1, PPIB, PRDX1, PRDX6, PSMD3, RBMXL3, RNH1, RPL10A, RPL14, RPL15, RPL23, RPL23A, RPL26L1, RPL27, RPL28, RPL34, RPL4, RPL6, RPL7, RPL7A, RPL9, RPS18, RPS19, RPS28, RPS3, RPS3A, S100A4, S100A6, SFPQ, SLC25A5, SNRPD3, SNRPE, SOD1, SRM, SYNCRIP, TF, TKT, TMSB4X, TPI1, TRIM28, TUBA1B, TUBA4A, TUBB, TUBB4B, TXN, USP35, XRCC5, YWHAB, YWHAE, YWHAG

Column: pone.0213813.s007.xlsx-LPS_anti-IL-10R_significant_GOs-ensembl; pone.0213813.s007.xlsx-LPS_anti-IL-10R_significant_GOs-name
Caption: **S3 Table**  The gene oncology and PPIs of significantly regulated proteins.(XLSX)  Click here for additional data file
Genes (79): A2M, ACTC1, ACTN4, AHSG, ALDOC, ANXA6, APOA1, ATP5F1B, CAP1, CAPZA1, CCT3, CCT6A, CLIC1, EEF1B2, FAH, GAPDH, GDI2, GSTO1, H1-4, H2AZ2, HAT1, HMGA1, HMGB1, HNRNPL, HP1BP3, HSP90AA1, HSPA5, HSPA8, HSPA9, HSPB1, MIF, MTPN, MYH9, NACA, NONO, NPM1, P4HB, PCBP1, PDIA6, PEBP1, PGD, PGK1, PPIA, PRDX6, PSMD3, RAB1B, RACK1, RBMXL3, RPL10A, RPL13A, RPL14, RPL23, RPL27, RPL4, RPL6, RPL7, RPS18, RPS2, RPS26, RPS28, SET, SFPQ, SNRPD3, SNRPE, SOD1, SRM, TAGLN2, TF, TKT, TMSB4X, TPI1, TUBA1B, TUBB, TUBB4B, USP35, VAT1, VCP, XRCC5, YWHAE

Column: pone.0213813.s007.xlsx-LPS_significant_PPIs-node1
Caption: **S3 Table**  The gene oncology and PPIs of significantly regulated proteins.(XLSX)  Click here for additional data file
Genes (89): A2M, ACTC1, ACTN4, AHSG, ALDOA, ANXA2, ANXA6, APOA1, ATP5F1B, CACYBP, CALR, CAP1, CAPG, CAPZA1, CCT6A, CCT7, CCT8, CLIC1, EIF4A1, ENO1, FAH, GAPDH, GSTO1, H1-2, H1-4, H2AC6, H2BC17, H4C8, HAT1, HMGB1, HNRNPK, HSP90AA1, HSP90B1, HSPA5, HSPA9, HSPB1, HSPD1, HSPE1, MDH2, MSN, MTPN, NACA, NME2, NUCLEOLIN, P4HB, PCBP1, PDIA6, PGAM1, PGAM4, PGD, PKM, PPIB, PRDX6, PSMD3, RBMXL3, RPL13A, RPL14, RPL23, RPL26L1, RPL27, RPL28, RPL34, RPL36, RPL4, RPL5, RPS26, RPS28, RPS3A, S100A4, SET, SLC25A5, SNRPE, SRM, STMN1, SUB1, SYNCRIP, TAGLN2, TALDO1, TF, TKT, TMSB4X, TPI1, TUBA1B, TUBA4A, TUBB, TUBB4B, TXN, VCP, YWHAE

Column: pone.0213813.s007.xlsx-LPS_significant_PPIs-node2
Caption: **S3 Table**  The gene oncology and PPIs of significantly regulated proteins.(XLSX)  Click here for additional data file
Genes (82): A2M, ACTC1, ACTN4, ALDOA, ALDOC, ANXA2, APOA1, ATP5F1B, CACYBP, CALR, CAPG, CAPZA1, CCT6A, CCT7, CCT8, CLIC1, CORO1A, EIF4A1, ENO1, GAPDH, GSTO1, H1-2, H1-4, H2AC6, H2BC17, H4C8, HAT1, HMGB1, HNRNPK, HSP90AA1, HSP90B1, HSPA5, HSPA9, HSPB1, HSPD1, HSPE1, MDH2, MIF, MSN, NME2, NUCLEOLIN, P4HB, PCBP1, PDIA6, PGAM1, PGD, PKM, PPIB, PRDX6, PSMD3, RPL13A, RPL14, RPL23, RPL26L1, RPL27, RPL28, RPL34, RPL36, RPL4, RPL5, RPL6, RPS26, RPS3A, S100A11, SET, SLC25A5, SNRPD3, SUB1, SYNCRIP, TAGLN2, TALDO1, TF, TKT, TMSB4X, TPI1, TUBA1B, TUBA4A, TUBB, TUBB4B, TXN, VCP, YWHAE

Column: pone.0213813.s007.xlsx-LPS_anti-IL-10_significant_PPIs-node1
Caption: **S3 Table**  The gene oncology and PPIs of significantly regulated proteins.(XLSX)  Click here for additional data file
Genes (96): A2M, ACTB, ACTC1, ACTN4, AHSG, ANP32B, ANXA2, ANXA6, APOA1, ATP5F1A, ATP5F1B, CALR, CAP1, CAPG, CAPZA1, CCT6A, CCT8, CFL1, CLIC1, EIF2S1, FABP5, GAPDH, GDI2, GPI, GSTO1, H1-4, H2AZ2, H2BC17, H3C15, H4C8, HAT1, HMGB1, HNRNPA3, HNRNPF, HP1BP3, HSP90AA1, HSPA5, HSPA8, HSPA9, HSPB1, HSPD1, HSPE1, MTPN, NME2, NUCLEOLIN, P4HB, PCBP1, PDIA6, PGAM4, PGD, PGK1, PPIB, PRDX1, PRDX6, PSMD3, RBMXL3, RNH1, RPL10A, RPL14, RPL15, RPL23, RPL23A, RPL26L1, RPL27, RPL28, RPL34, RPL4, RPL7, RPL7A, RPL9, RPS18, RPS19, RPS28, RPS3, RPS3A, S100A4, S100A6, SFPQ, SLC25A5, SNRPE, SOD1, SRM, SYNCRIP, TF, TKT, TMSB4X, TPI1, TUBA1B, TUBA4A, TUBB, TUBB4B, TXN, XRCC5, YWHAB, YWHAE, YWHAG

Column: pone.0213813.s007.xlsx-LPS_anti-IL-10_significant_PPIs-node2
Caption: **S3 Table**  The gene oncology and PPIs of significantly regulated proteins.(XLSX)  Click here for additional data file
Genes (86): A2M, ACTB, ACTC1, ACTN4, AHCY, ANXA2, APOA1, ATP5F1A, ATP5F1B, CALR, CAPG, CAPZA1, CCT6A, CCT8, CFL1, CLIC1, EIF2S1, FABP5, GAPDH, GPI, GSTO1, H1-3, H1-4, H2AZ2, H2BC17, H4C8, HAT1, HMGB1, HNRNPA3, HNRNPF, HSP90AA1, HSPA5, HSPA8, HSPA9, HSPB1, HSPD1, HSPE1, MYH9, NME2, NUCLEOLIN, P4HB, PCBP1, PDIA6, PGD, PGK1, PPIB, PRDX1, PRDX6, PSMD3, RPL10A, RPL14, RPL15, RPL23, RPL23A, RPL26L1, RPL27, RPL28, RPL34, RPL4, RPL6, RPL7, RPL7A, RPL9, RPS18, RPS19, RPS3, RPS3A, S100A4, SFPQ, SLC25A5, SNRPD3, SOD1, SYNCRIP, TF, TKT, TMSB4X, TPI1, TRIM28, TUBA1B, TUBA4A, TUBB, TUBB4B, TXN, YWHAB, YWHAE, YWHAG

Column: pone.0213813.s007.xlsx-LPS_anti_IL-10R_significant_PPI-node1
Caption: **S3 Table**  The gene oncology and PPIs of significantly regulated proteins.(XLSX)  Click here for additional data file
Genes (70): A2M, ACTC1, ACTN4, AHSG, APOA1, ATP5F1B, CAP1, CAPZA1, CCT3, CCT6A, CLIC1, EEF1B2, GAPDH, GDI2, GSTO1, H1-4, H2AZ2, H3C15, H4C8, HMGA1, HMGB1, HNRNPL, HP1BP3, HSP90AA1, HSPA5, HSPA8, HSPA9, HSPB1, MTPN, NACA, NME2, NPM1, P4HB, PCBP1, PDIA6, PEBP1, PGD, PGK1, PPIA, PRDX6, PSMD3, RACK1, RBMXL3, RPL10A, RPL13A, RPL14, RPL23, RPL27, RPL4, RPL7, RPS18, RPS2, RPS26, RPS28, SET, SFPQ, SNRPE, SOD1, SRM, TAGLN2, TF, TKT, TMSB4X, TPI1, TUBA1B, TUBB, TUBB4B, VAT1, VCP, YWHAE

Column: pone.0213813.s007.xlsx-LPS_anti_IL-10R_significant_PPI-node2
Caption: **S3 Table**  The gene oncology and PPIs of significantly regulated proteins.(XLSX)  Click here for additional data file
Genes (63): A2M, ACTC1, ACTN4, ALDOC, APOA1, ATP5F1B, CAPZA1, CCT3, CCT6A, CLIC1, EEF1B2, FAH, GAPDH, H1-4, H2AZ2, H4C8, HAT1, HMGA1, HNRNPL, HSP90AA1, HSPA5, HSPA8, HSPA9, HSPB1, MIF, MYH9, NME2, NONO, NPM1, P4HB, PCBP1, PDIA6, PEBP1, PGD, PGK1, PRDX6, PSMD3, RAB1B, RACK1, RPL10A, RPL13A, RPL14, RPL23, RPL27, RPL4, RPL6, RPL7, RPS18, RPS2, RPS26, SET, SFPQ, SNRPD3, SOD1, TAGLN2, TF, TMSB4X, TPI1, TUBA1B, TUBB, TUBB4B, VCP, YWHAE
